Paper: PMC9271297
Gene lists read by software from the paper's tables and supplementary files (Rummagene). Names were converted to human gene symbols, whatever the organism studied; row order is not kept.

Column: aging-14-204155-s002.xlsx-aging-22-014245-s002-Supplementary_Table_1_Prognostic_analysis_for_these_1037_overlapping_differentially_expressed_genes_using_the_univariate_Cox_regression_model
Caption: on prognosis-related overlapping DEGs using the PCA algorithm, which we termed as DMS signature (**Supplementary Table 1**)
Genes (853): CCDC186 ZNF708 TOPBP1 PROX1 RBM43 MTFR2 ST3GAL6 CDCA5 CPEB3 ZNRF1 CYB5D1 CEP290 RMDN2 SOWAHB ZNHIT1 NRIP1 TTC9 PREPL BCL7C L2HGDH ZBTB26 SIX5 SLC35A3 CDCA3 PROSER1 DCLRE1B PMF1 ZNF23 PABIR2 ZNF579 UBXN10 NDUFS6 TM9SF4 BLOC1S4 ENDOV CDC14A HNRNPF C1orf122 SAMD8 MYD88 GALNT15 ACTL6A PJA2 AURKB MECR CDC45 SKIL ATN1 NARF U2AF2 ATXN1L FUBP1 SIRT6 MRE11 CENPH TRAPPC8 MAZ SENP1 ZNF787 CENPM ZNF587 H2AC20 DARS2 SPIN1 UBALD1 CD320 SHARPIN PPM1D MORC3 RPLP0 CCNB1 ZNF611 CEP162 RPL36 VHL MAT2A GABARAPL1 HPS3 ETFA ZNF532 SCRN3 TIMM13 TMEM242 CLASP1 MFN2 PTBP3 MTHFD1 MRM3 TK2 CSNK2B CDC42SE1 DORIP1 C16orf95 PRRC2A SURF1 PRPF39 SMC2 CTDSPL2 NONO TMEM255B SPC25 CPT2 KCTD18 HNRNPDL CCNF HNRNPK CTR9 SPG11 TGOLN2 ETFB LIG4 STX16 CCNB2 SAXO6 EML4 DCAF7 PPP1R35 GOLGA4 SEC22B PTBP1 PLSCR4 U2SURP NCAPD3 RFC4 ACTN4 NDUFB11 NUDT6 WRAP53 HERC3 NECAP1 TAF4 RNF44 RAB18 SINHCAF NCOA4 NFYA RPL38 CCDC167 PIK3R4 UBE2T NAT2 SIL1 RUVBL2 ADNP ECI1 RAD21 STARD5 TRRAP DDX19B KANK1 PRPF38B TRAPPC11 UBAP2L NUP85 PNPLA8 RRM2 PPP1R14A PIP5K1A ARL16 DHX15 GOLGB1 WDR45 STAM2 TIA1 UFM1 DSN1 HINT2 UTP20 PRR7 MAP3K7 SRSF6 IDH1 AKAP17A EIF2S3 UBL5 SMUG1 SLC40A1 MRPL46 MCM5 KHSRP MCMBP SMC1A PAPSS1 UTP14C PRPF31 EME1 PNISR COQ4 NNMT ACER2 ROGDI NCOA6 KIF16B BTBD3 IARS1 ZNF765 TUBA1B THOC2 PTTG1 ZNF575 CDC25C RPS28 IFI27L2 PTDSS2 CCDC88A TSSC4 IQCB1 RCBTB1 TAF1B LSM8 LENG9 ZBTB33 ZNF408 TMEM219 MIER1 KIFC1 HNRNPUL1 MEX3C FANCG EIF4A2 HRAS SEC24D C19orf53 PDS5A NKTR PIF1 DTX2 NEK9 RMI2 PRMT3 MED31 RNASET2 POLR1H SLC39A14 RPL36A CCDC93 CDC6 IKZF5 RNASEH2A TCERG1 ACLY TFPT CKAP5 ZSCAN25 RNF123 WDR62 ZNF445 ANKFY1 CAPZA1 NRAS RILP STMN1 PCLAF EIF3F SRPK1 RANGRF DUS2 ESYT2 ESR1 TMPO TTI1 ZBED4 RESF1 SNRNP200 ATP6V1A ARSD SNF8 SMAD5 SLC12A6 GRB2 PCSK7 ZNF724 AHCYL2 ABCB4 CSRNP2 IZUMO4 PAAF1 NRM CDC25A NDE1 UTRN MIS18BP1 HMOX2 SKA1 LY6G5B ORAI3 PRMT7 KIF2C SP4 ZNF770 CRYBG3 PIK3R2 EPB41L2 SOCS7 EEF2KMT MTUS1 DHX38 BRPF1 TARBP1 NUP160 YWHAQ SERINC3 UBR4 ASAP2 SMPD4 MRPS18C TMEM91 DIP2B TMED2 ANXA7 SMAD1 SP1 SERINC1 PEX1 HIVEP2 NOSIP PLEKHM3 BTNL9 ZNF567 RNASEH2C ETFBKMT RBL2 ZWINT TMEM106B SYNCRIP PUF60 SF3A2 SHPK BLTP1 SNRPB WDR11 STK4 ZNF710 PKD2 FAN1 BICRAL SKIC3 PAXX ADH4 CDT1 WDFY3 ZNF248 GNA14 TRAIP DCAF12 BORA SLC25A26 FIS1 WDR6 EMC3 HROB VEZT PSMA4 HSP90AA1 RBX1 MBD6 VRK1 UQCC2 MTM1 CDKN3 CHEK1 ADH1B PRELID3B CCDC14 ZC3H13 AASDHPPT TNFRSF18 USP37 PIH1D1 PTOV1 USP1 ROCK2 VRK3 JAK1 ABL1 PSMB3 RBBP4 ANO6 RFWD3 CENPW CREB1 NOMO3 PAXBP1 CSNK1A1 TBC1D8B SEPTIN2 KIF2A QSER1 TK1 SERGEF TBC1D23 ZNF430 QRICH1 CCS SUGP2 MGAT2 NFE2L2 PAFAH2 RUSF1 OSBPL11 ZBTB38 MRPL40 MACF1 THOC6 NDUFAB1 HMGN1 DDX39B RNF6 SEC61A1 ZNF8 TIMP3 PGM5 SLC71A2 SMARCC1 IFT43 CENPC CYP3A4 CD2AP C1orf50 TNFRSF4 BAZ2A TACO1 RANBP6 PCYOX1 UFSP1 SGPL1 CEP192 NID1 XAF1 SAPCD2 NDC80 LSM7 WASHC4 KDM5C POLR2I GON4L AOX1 KPNB1 MYBL2 OPA1 TOPORS IL1R1 ZNF736 VPS50 ZNF366 HADH CYP1A2 CEMIP2 CEP135 ZNF100 CALD1 EPB41L5 ARHGAP32 INCENP ILKAP MELTF SMG6 MACROH2A1 C10orf143 TACC3 UBE2C USP25 ZNF292 NUDT18 DHRS4L2 SPAG5 USF3 PRRC2C WDTC1 ITIH4 ATOX1 SETD5 CAND1 ASF1B SRPRA SEC61G SEC23A RPS14 CHTF18 GTF3C4 PHF12 ZNF169 KMT2C TASOR ZNF581 BCOR UBE2D4 UHRF2 CRKL METTL1 MAML1 STOML1 POGZ COX6B1 TROAP SRD5A2 ZBTB40 RAB43 SPTBN1 UGT1A4 ESCO1 ARL2BP PPP6R1 MSL1 PTPRG LSM14B SLC1A2 RSKR GORAB GEMIN7 CASP8AP2 HNRNPR SLC25A53 ZCWPW1 KLHL20 CKLF ROMO1 DBR1 C18orf21 TET3 TTF2 NAA50 PKMYT1 MRPL17 SPIN4 ANKRD17 WSB1 NUP205 MYCBP2 REV3L DYNC1LI2 CPSF7 RHOA PIK3CA NME1 SULT1A1 SH3BP1 HNRNPH1 RBMX2 SHB RAVER1 RRP1B SMCHD1 RAB2B ZFYVE9 CYP8B1 PFDN5 MED12 ZNF107 NDUFS7 HIVEP1 CKS2 BMPR2 ZNF687 TMEM170A SECISBP2L DNMT1 GADD45GIP1 OTUD4 CCDC159 PTPN23 ETHE1 NIT2 CORO1C CDK5R1 GLRX2 SUPT16H GOLM2 UBE3C TGFBR2 PRR12 THSD1 POLD4 RFXANK WDR45B HSPA5 EFCAB14 TWF2 ARMC5 PPCDC MYO5C C11orf98 MIS18A LRCH1 PYURF ATXN7L3 CWC22 SRSF10 PTGR2 EFCC1 KPNA3 TRPM7 DEK BRD1 CDK2AP1 TSTD2 DNAJC24 SART3 ZNF664 TXNRD2 PGP NCOR2 HBP1 HACD2 UQCC6 SDAD1 MRPL51 CALU ABCA8 C12orf57 EGLN2 SP3 DNAJC30 RBM39 RRP1 MZT2B ARMC7 PRR11 ZNF48 GSTO1 MSH5 ARHGEF39 ZEB1 ADCY6 COPRS SNTB2 CNPY2 TXNL4A NUCLEOLIN PNN EDF1 POLK FAM167B ECM2 LYST HECTD2 NTAQ1 SAXO4 ATP5F1E CENPA DENND4C LRRC27 RPS26 HLTF MAP3K2 SMC4 HCFC1 GTF2A1 ECSCR NEMP1 ZFX TUT4 GTF2I NUDT8 GLYR1 STK16 MED27 SNX13 RAB11FIP2 CES5A HIPK3 SMC5 ZRANB1 CISD3 PSMG3 UQCRQ NOTCH1 FGD6 DCPH1 ACIN1 PLPP3 WWC2 CDK2 SNAP23 MRPL11 KLHL28 JMJD6 SIPA1L3 DNA2 CCNYL1 MED18 KIF20B SASS6 RIBC2 SUCLA2 ANKRD10 ACSF3 NDOR1 CDC25B CHCHD5 SBF1 TNRC18 HAUS2 FIGNL1 POLR2H CDCA4 CRLF3 TAB2 HSD11B1 PDE2A SOS1 MAU2 DIDO1 SUZ12 WDR24 ANAPC11 ATXN2L TIGD5 MRPL14 PHF19 FNBP4 TUG1 TYMS GTF2H3 SEPTIN10 EIF4G3 LIG1 OTUD3 BRMS1 C2CD5 DNAJC9 SUGT1 SBF2 HNRNPU TMEM134 NEDD1 CNTRL E2F2 CARF TMEM53 RUMY4 RAD51 CIMAP1B TIMCC SH3BP5 SLF1 VPS4A E2F1 DVL3 AQP9 SMIM12 PRKAR1A UBR1 NUP107 EP400 DDX28 TCF15 ZNF41 EEF1A1 TIMM50 DNAJB14 CHD8 ZDHHC20 SRSF11 SKA3 FEN1 SRP54 XTBD1 ZNF346 TOGARAM1 MZT2A CLDN2 DENND5B NOLC1 TRIR MTFMT WDR25 SMC3 DDX17 KAT6B CCM2 TNS3 BIRC5 ARL6IP6 SYNE2 DPM2 ABCG2 TOM1L1 XPO1 STIMATE RBM12 MICAL3 CEP295 LAMP2 PEX39 CCAR1 RPP30 ZNF688 C16orf86 SEMA4C LRIG3 GOLGA5 LCORL YWHAB CEPT1 ZCCHC8 LSM14A MRPS33 SF1 ATP2B1 PCDHGC3 PLK1 NFAT5 RBM12B LYRM9 ZBTB34 HLX TMEM208 CDC20 MASTL PYM1 AKAP11 FAM107B CHMP1B ZNF124 ZNF580 KLHL24 TOP2B TFDP1 HNRNPC TMEM184C RPP21 FAM120A BABAM1 RPS15A CDC27 G3BP2 HSPD1 MYO18A CHAF1B NCK1 H2AX CCDC152 TPR SACM1L HNRNPA2B1 VEZF1 VSTM4 AP2S1 RFC3 RALGAPB XPC CDV3 HMGXB4 SLC35F5 KBTBD3 ISY1 ZMYM1 DHX9 KCTD7 HAUS6 TRPC4AP RIF1
